Paper: PMC6732311
Gene lists read by software from the paper's tables and supplementary files (Rummagene). Names were converted to human gene symbols, whatever the organism studied; row order is not kept.

Column: MGG3-7-e839-s001.docx-0-GENE
Caption: implemented using a 92‐gene custom panel designed for CMT and associated neuropathies diagnosis (Table **S1**)  Click here for additional data file
Genes (88): AARS1 AIFM1 ARHGEF10 ATL1 ATL3 ATP7A BICD2 BSCL2 CCT5 CTDP1 DCAF8 DCTN1 DHTKD1 DNAJB2 DNM2 DNMT1 DST DYNC1H1 EGR2 ELP1 FBLN5 FBXO38 FGD4 FIG4 GAN GDAP1 GJB1 GJB3 GNB4 HARS1 HINT1 HK1 HSPB1 HSPB3 HSPB8 IFRD1 IGHMBP2 INF2 KARS1 KIF1A KIF1B KIF5A LITAF LMNA LRSAM1 MED25 MFN2 MPV17 MPZ MTMR2 NDRG1 NEFL NGF NTRK1 PDK3 PLEKHG5 PMP22 POLG PRPS1 PRX RAB7A REEP1 RETREG1 SBF1 SBF2 SCN10A SCN11A SCN9A SEPTIN9 SETX SH3TC2 SLC12A6 SLC5A7 SMAD3 SOX10 SPTLC1 SPTLC2 SURF1 TFG TRIM2 TRPV4 TTR TUBB3 UBQLN2 VAPB VCP WNK1 YARS1
